Paper: PMC5713657
Source: Rummagene, which extracts columns of genes from supplementary tables. Genes are given as human symbols even where the study used another organism, and not in the table's order.

Column: 40104_2017_215_MOESM2_ESM.xlsx-Final_Tissue-Gene
Caption: of the total impact value within the top-impacted pathways and GO terms (Additional file **2**)  Significant KEGG pathways, biological processes (BP), molecular functions (MF), cellular component (CC) and structures inside proteins (INTERPRO) of differentially expressed genes (P value <0.05; FDR < 0.20) in the comparison of MAT or SAT fat depots between cows disregarding HIGH or CON diets. Flux represents the direction of each category and the corresponding subcategory (green color = inhibition, yellow color = stable, red color = activation with different color intensities according with the level of up-regulation or down-regulation). Blue bars denote the impact of each BP. Horizontal black lines represent the 50% of the maximum total impact cutoff applied for KEGG pathways or each GO Term. Figure S2. Significant KEGG pathways, biological processes (BP), molecular functions (MF), cellular component (CC) and structures inside proteins (INTERPRO) of differentially expressed genes (P value <0.05; FDR < 0.20) in the comparison of HIGH vs. CON diets fed to cows disregarding MAT or SAT fat depots. Flux represents the direction of each category and the corresponding subcategory (green color = inhibition, yellow color = stable, red color = activation with different color intensities according with the level of up-regulation or down-regulation). Blue bars denote the impact of each BP. Horizontal black lines represent the 50% of the maximum total impact cutoff applied for KEGG pathways or each GO Term. (XLSX 155 kb)
Genes (136): ATP5MC3, PAFAH1B2, ACSM1, ENPP4, COL1A1, PLOD2, BTG1, CHKA, GPD1L, ALPL, COL5A2, ENTPD4, EPHA2, PRPF6, CBS, MYLK, CD2AP, CSF2, TF, CALM1, CDKN2C, PRKCSH, ADIPOQ, PAFAH1B1, ARHGDIA, TCERG1, GNB1, MMP2, PSMC5, HADHA, GLUD1, HSPA1A, ABCC1, FLCN, DUSP1, NOD2, UAP1, MOCS2, COL1A2, TH, MYL9, CALM3, U2AF1, PGM1, EIF4A2, FOXA3, AGXT, NCR3, GUCY2D, SP1, VEGFA, COL3A1, WNT6, MYD88, QPRT, PIK3C2A, RALA, SHC1, DIS3, RFX5, GADD45B, SART1, SETD2, RXRG, ACTN3, MITF, NEU1, GLRA1, SFRP4, PRKAR2A, COL9A2, KCNN4, PNPLA2, CAMKK1, CD244, FGF2, UBQLN4, INPP1, CDS2, EPHX1, PHYH, FOS, PIN1, SNUPN, IL17B, GALNT16, ASAH1, ZNF274, EIF4EBP1, CEBPB, SNRNP70, SSR2, CXCL12, ACTC1, ALAD, SGPL1, PCK1, CLDN4, DHRS9, PRKAB2, TCN2, ASS1, PARVA, RPL18A, GAPDH, FBP1, CXCL14, FBXL3, RPS6KA4, PPP5C, PHOSPHO1, JUND, MYH9, RHOD, CGN, FGF7, GNS, PDE5A, ALDH18A1, AMPH, CYFIP2, B2M, IQSEC1, SPHK2, DUSP4, PLA2G7, SLC7A8, SRSF5, TPCN2, TOMM40L, ZMAT2, DES, NDUFA3, A2M, UPF1, SNW1

Column: 40104_2017_215_MOESM1_ESM.docx-0-Gene
Caption: for cDNA synthesis, real time RT-PCR, primer design, and testing have been previously described [**1**]  Fold change consistency of genes investigated in qPCR and microarray. (DOCX 16 kb)
Genes (27): IL6R, NR2F2, AKT2, TNF, ADIPOQ, LEP, MLXIPL, PLIN2, THRSP, CCL2, GPAM, TLR4, LIPE, ACSL1, PPARG, ACACA, ACLY, LPIN1, CCL5, ELOVL6, CD36, FASN, SCD, IL6, LPL, INSR, SREBF1

Column: 40104_2017_215_MOESM3_ESM.xlsx-Final_Diet-Gene
Caption: comparisons MAT vs. SAT and HIGH vs. CON can be found in Additional file **3**  Entrez gene ID, gene symbol, fold change, false discovery rate (FDR) and P values of the oligonucleotides considered in the microarray analysis for the comparisons of MAT vs. SAT and HIGH vs. CON.. (XLSX 121 kb)
Genes (87): MPHOSPH10, GLYCTK, CHMP2A, PIGH, GUCY1A1, ITGB5, NMD3, NUP153, B2M, NCEH1, MVB12A, ACVR2A, TAF9, SIKE1, CHST1, FGFR3, ARHGAP35, GSTM3, PSMD4, CHRNA10, ADIPOR2, PAFAH1B1, RPP30, MCOLN1, RARA, ASAH1, PLPP1, ANAPC5, MAP3K4, FAH, LAMC1, FGF10, RPS2, FECH, LCAT, RPS20, CASK, CDH3, RGN, FGF11, TFRC, ITGAV, EIF3F, MAGOH, SUGT1, CHIA, SENP2, CD79B, UAP1, TRAM1, KCNMA1, ENPP4, PIK3R1, ACSL3, RPL21, SEMA4G, MRPL34, ACTB, NFATC3, RFX5, GADD45B, TAOK2, MAP3K5, SNRPC, ALDH18A1, CLTA, ASAP3, VWF, LAT, CXCR3, CYP2S1, TNFRSF9, SOCS1, COQ3, MGAT5B, PROS1, UBE2G2, NEU1, VAV3, EI24, LMAN1, AFDN, ADA, EPRS1, MET, COL15A1, ST3GAL4
